Paper: PMC11681088
Source: Rummagene, which extracts columns of genes from supplementary tables. Genes are given as human symbols even where the study used another organism, and not in the table's order.

Column: 41598_2024_79786_MOESM1_ESM.docx-0-CS-YOLOv5
Genes (7): CAD, CBS, CYREN, HCFC1, HM13, RGN, SAT1
